Source: Rummagene, which extracts columns of genes from supplementary tables. Genes are given as human symbols even where the study used another organism, and not in the table's order.

Genes (104): ACVR1, ACVR2A, ACVR2B, ADAMTS12, ADAMTSL1, AMH, AQP1, AR, BARX1, BMP2, BMP3, BMP4, BMP5, BMP7, BMPR1A, BMPR1B, BMPR2, CFC1, CLDN11, CYP11A1, CYP17A1, CYP19A1, DAZL, DDX4, DMRT1, DMRT3, EEF1A1, EGFR, EGR1, EMB, ESR1, ESR2, F2R, FANCG, FGF10, FGF18, FGF9, FOXL2, FOXO1, FOXO3, FOXO4, FRZB, FSHB, FSHR, FST, FSTL1, GAL, GATA2, GATA4, GATA5, GATA6, GDF2, GDF9, GDNF, GHR, GJA1, GJB1, GNRH1, GREM1, HOXA7, HOXA9, HSBP1, HSD17B4, HSD3B1, HSP90AA1, HSPA1A, IGF1, IGF2R, IGFBP1, IGFBP4, INHA, INHBA, INHBB, JAK1, KIT, LHCGR, NGF, NOG, NOTCH1, NR0B1, NR5A1, NR5A2, NSD2, NTF3, PAX2, PAX5, PDGFRA, PGR, PITX2, RNH1, RPL15, SLIT1, SMAD1, SMAD6, SMAD7, SOX9, SST, STAR, TGFBR2, TGFBR3, TIMP2, TIMP3, TSKU, WNT4
Column: pone.0023959.s003.xls-Feuil1-Gene_symbol
Caption: in the sex differentiation cascade in vertebrates or more generally in embryogenesis and reproduction (**Table S2**)  Names, symbols, accession numbers and chromosomal location of sequences of chicken genes and sequences of corresponding forward and reverse primers used in real time RT-PCR. (XLS)  Click here for additional data file

Genes (103): ACVR1, ACVR2A, ACVR2B, ADAMTS12, ADAMTSL1, AMH, AQP1, AR, BARX1, BMP2, BMP3, BMP4, BMP5, BMP7, BMPR1A, BMPR1B, BMPR2, CFC1, CLDN11, CYP11A1, CYP17A1, CYP19A1, DAZL, DDX4, DMRT1, DMRT3, EGFR, EGR1, EMB, ESR1, ESR2, F2R, FANCG, FGF10, FGF18, FGF9, FOXL2, FOXO1, FOXO3, FOXO4, FRZB, FSHB, FSHR, FST, FSTL1, GAL, GATA2, GATA4, GATA5, GATA6, GDF2, GDF9, GDNF, GHR, GJA1, GJB1, GNRH1, GREM1, HOXA7, HOXA9, HSBP1, HSD17B4, HSD3B1, HSPA1A, IGF1, IGF2, IGF2R, IGFBP1, IGFBP4, INHA, INHBA, INHBB, JAK1, KIT, LHCGR, NGF, NOG, NOTCH1, NR0B1, NR5A1, NR5A2, NSD2, NTF3, PAX2, PAX5, PDGFRA, PGR, PITX2, RNH1, SLIT1, SMAD1, SMAD6, SMAD7, SOX9, SST, STAR, TGFBR1, TGFBR2, TGFBR3, TIMP2, TIMP3, TSKU, WNT4
Column: pone.0023959.s002.xls-fichier_pclassification_sans_is-sex
Caption: The raw data set is presented in an online supplement (**Table S1**)  Relative expression values of 110 genes in embryonic chicken gonads detected by real time RT-PCR. Each value in the table represents the expression level of the assayed gene detected by real time RT-PCR and normalized against the expression level of two reference genes EEF1A and RPL15 as described in the section “Materials and Methods”. Each row corresponds to a gene; each column corresponds to a sample. The sex and the side of embryonic gonads in the samples are indicated. F = female, M = male, L = left, R = right. “#VALEUR!” indicates that the sequence was undetermined.(XLS)  Click here for additional data file

Paper: PMC3170287
